Gene lists read by software from the paper's tables and supplementary files (Rummagene). Names were converted to human gene symbols, whatever the organism studied; row order is not kept.

Genes (486): KLF12, S100A7, EDAR, SPIB, MUC4, EDA2R, PIP5K1C, CD151, TNFSF10, SKI, CTTN, FAS, SRPX2, ABL1, TNFRSF12A, EIF2AK3, MYH9, AKT2, PIN1, CTNNA1, ANGPTL4, CDCP1, RHOQ, PITPNC1, MET, PIK3R2, SOD2, PLAU, MYC, LRP1, HOXA10, NOTCH3, ITGB5, RB1, NKX2-1, KRT14, OCLN, SLPI, CEACAM5, ROCK1, TPP2, CDKN2A, PIK3CB, INHBB, PPP2R2A, MTOR, SERPINB5, SDCBP, OGT, SERPINB1, VTN, CLIC4, FASLG, DAPK2, NTRK2, SFRP1, HSP90B1, PTGS2, ANXA2, ELAVL1, XAF1, ITGB3, PRKCQ, TLE1, CCR7, PARP1, NOX4, PCNA, GDF2, CDKN3, SIK2, MAOA, DYNLL2, BIRC3, ITGA2, PDK4, BIRC5, IKBKG, ERBB2, GSK3B, ITGB4, ID2, KIF18A, TSG101, KRAS, PPP2R1A, BAD, TPM1, MAPK11, HTRA1, RHOB, PRDX4, NTRK1, PLAT, FGF2, PLG, BNIP3L, ONECUT1, RBL2, PAK1, IL6, PIK3C2B, SESN3, JUP, CASP8, CYCS, ANGPTL2, SBSN, LCK, PHLDA2, IQGAP1, PDGFB, TP73, STAT3, HTRA3, COL13A1, PLAUR, ARHGDIA, PIK3R3, PTPN1, HRAS, BCL2L11, PTK2, LGALS3, BCL2L2, TLE5, SERPINE1, ATF4, FOXC2, LMO3, SLCO1B3, NOS2, TCF7L2, EGF, CCND1, RIPK1, MAP2K1, PTHLH, YAP1, EEF1A1, MGAT5, CSK, BUB3, CASP3, SIRT3, CMA1, APOBEC3G, AR, FBLIM1, PPP2R5A, S100A4, DOCK1, CFLAR, LATS1, ZNF304, BID, BDNF, CLDN18, ARHGDIB, MUC1, BCAR1, CDH3, NTRK3, BNIP3, CLU, TNC, LATS2, NDRG1, ITGA4, MAPK8, PPARG, ZEB1, BRCA2, XIAP, ITPRIP, GKN1, CEACAM1, PTEN, VPS37A, CHUK, MEGF11, TP63, KDM3A, DNMT1, COPS5, UCHL1, RANBP9, MAPK10, PIK3CG, MAVS, RPS6KA3, CXCR4, TIMP1, CDKN1B, ACTB, CDK2, PAK2, CTNND1, CD36, ADCY10, PPP2CA, USP11, BRAF, NAT1, SHC1, PDCD6IP, S100A11, SMAD4, YWHAZ, SIRT6, SLC39A6, PAK4, ERBB4, TFDP1, CD63, RAD9A, NTF3, MYBBP1A, PTK6, XRCC5, SESN1, SPINK1, CLDN1, BAG4, SRC, SESN2, ZBTB7A, IGF1, NFE2L2, SFN, CPEB2, BLNK, CRABP2, DLG1, EPHB6, PRKACA, MAPK1, MSLN, SPHK1, SPP1, SRSF3, ZNF32, CEBPB, RHOA, CRIPTO, FN1, HGF, IGF1R, IRF6, MYO5A, FER, PTK2B, E2F1, BAX, CXCL8, HMCN1, CSPG4, CPT1A, ARHGEF7, CCN1, CDK11B, SATB1, CDH2, PDPK1, PXN, HMOX1, CXCL14, HRC, MAP3K1, ZG16B, RHOC, GLI2, RELA, IRX1, CD44, ENDOG, ELK1, CCN6, HMGA1, AKT1, PTRH2, GSTP1, ANKRD13C, CCAR2, CCDC178, CASP2, LAMA3, NGF, BAK1, PRDM1, EZH2, FADD, TRIM31, CDK1, BRCA1, SERPINA1, CEACAM3, CRYBA1, LAMC2, GRHL2, BMP6, WNT2, PIK3CA, USP9X, RPS6KA1, LAMB3, DAP3, PPP1R13B, TGFB1, PIK3R1, PBK, SKP2, MAPK3, THY1, PRP4K, UBE2C, PTPN11, MMP13, KL, SCRIB, MAP3K7, HSPA1A, FOXA1, TWIST1, PRDX1, BST2, PDGFRB, VEGFA, ITGAV, CENPF, SIRT1, CDH1, GLUD1, TGFBR3, GNE, EZR, SLC2A1, ITGA8, EDIL3, PECAM1, CD24, STK11, RBFOX2, CHEK2, EGFR, BAG1, MNX1, TNFRSF10B, CSNK2A1, SNAI1, PRKCI, HSPB1, BCL2L1, IL17A, NOTCH1, TLR3, TRAF2, PYCARD, AFP, TNFRSF1A, NRAS, SIK1, PLK1, CDK11A, CASP10, F3, AKT3, FOXO3, ETV4, RAC1, CTBP1, QSOX1, TSC2, STK38, IL1RAP, LGALS1, TP53, MTA1, C5AR1, MAP2K2, HK2, GLO1, ITGA5, MMP11, CDX2, TUBB3, TAGLN, SPTA1, ROR1, FASN, MMP9, SH3GLB1, ABHD4, CASP9, NQO1, SNCG, LDHA, DOK2, MAD2L1, ILK, F10, ATF2, ACTG1, IKZF3, SIRPA, EEF2K, PPP2R2D, HTRA2, BMF, SEMA7A, CXCL12, ITGA3, RPS6KB1, CEMIP, BUB1, RAC3, CRYAB, CDC25C, CCDC80, LPAR1, HIF1A, THBS1, ITGA6, EHMT2, ELANE, BIN1, CDKN1A, CASP6, CCN2, ACP1, CEACAM6, SP1, ITGB1, DAPK1, LTB4R2, CTNNB1, TJP1, MMP2, CEACAM4, EFHD2, ANXA5, CALR, TIAM1, RACK1, PDGFRA, SMAD7, EPHA2, KDR, AFAP1L1, ABHD2, IDH1, PRKD1, CBL, FYN, SETD2, CAV1, MDM2, MTDH, LGALS8, ZEB2, LTF, TLN1, COL4A2, IFI27, PDCD4, RHOG, PAK3, MMP3, CEACAM8, BCL2, SNAI2, NRP1, MAPK14, PRKCA, CDC42, SMARCE1, MCL1, BSG, HAVCR2, BCL2L15, ADAMTSL1, SLC2A2, INSR, RAF1, MERTK, OLFM3
Column: 12894_2023_1382_MOESM2_ESM.docx-0-BRMS1_PTK2
Caption: First, we obtained 647 ARGs from the public databases (Supplementary Table S**1**)  Additional file 2: Supplementary Table S1. 647 anoikis-related genes

Paper: PMC10694890
